Paper: PMC7815315
Source: Rummagene, which extracts columns of genes from supplementary tables. Genes are given as human symbols even where the study used another organism, and not in the table's order.

Column: elife-62047-supp1.docx-2-Subunit_name2_4; elife-62047-supp1.docx-2-Subunit_name2_5
Caption: in the mixed mitochondrial pooled fraction by mass spectrometry, in addition to CI subunits (**Supplementary file 1a**)  (a) Mass spectrometry identification of V. radiata CIII2 and CIV subunits. (b) Model-building statistics by subunit. (c) CIII2 and CIV subunit homologs in plants, yeast and mammals. V. radiata homologs were obtained by performing BLASTp searches of the Arabidopsis thaliana genes (Meyer et al., 2019). Mammalian and yeast homologs were obtained from Hartley et al., 2019; Maréchal et al., 2012. Additional BLASTp searches were performed as needed. (d) RNA edits identified in V. radiata CIII2 and CIV subunits. RNA-editing sites were initially identified by an unambiguous mismatch in the cryoEM density and the expected density for the mitochondrial-DNA-encoded residue. The existence of the RNA-editing site in other plants, or the implied restoration of the consensus sequence was then inspected. Amino-acid changes to the atomic model (with respect to the mt-DNA sequence) were only made for amino-acid positions that had unambiguous cryoEM density evidence and whose editing is conserved or would restore the conserved sequence
Genes (21): COX7C, UQCRB, COX5A, UQCRC2, CYC1, COX6B1, UQCRFS1, COX5B, UQCRH, COX7A1, UQCRC1, MT-CO2, MT-CYB, MT-CO3, COX6A1, UQCR11, UQCRQ, UQCR10, COX6C, MT-CO1, COX7B

Column: elife-62047-supp1.docx-2-Gene2_4
Genes (19): COX5B, COX5A, UQCRQ, UQCRH, UQCRC2, MT-CO2, UQCR11, MT-CO1, COX7C, COX7B, COX6A1, UQCRC1, UQCR10, MT-CYB, MT-CO3, UQCRFS1, CYC1, UQCRB, COX6B1
